Paper: PMC11237088 (part 4 of 4)
Source: Rummagene, which extracts columns of genes from supplementary tables. Genes are given as human symbols even where the study used another organism, and not in the table's order.

Column: 41467_2024_49790_MOESM15_ESM.xlsx-Supplementary_Figure_4B-Figure_S4B
Genes (705): FKBP4 CEMIP2 RPS12 MAP1B SAMSN1 LINC02798 TBXAS1 P4HB PCSK5 BCAT1 RPL4 CDC14A RPL36 ATP5F1E ARHGEF6 RYR1 BLNK PPP1R15A CYTIP TCP1 BTAF1 SNAP23 ST6GALNAC3 PGK1 FNDC3A ELMO1 KLF12 PTGES3 MT-ND2 RGL1 HSP90B1 SYNDIG1 NAALADL2 SNX9 GNA13 RAB11A TTYH3 KIF16B HSPA8 HMOX1 SPCS3 MB21D2 NDUFAF2 HLA-DRB1 RPL29 CD63 RNMT HSPA1A DUSP10 RNF149 CYRIA DDX3X SFMBT2 RTTN ABR IRAG2 WDR45B RCOR1 MOB4 SPNS2 SLC25A37 CSF1R FAM110B ST8SIA4 RPS13 CSMD1 H3-3B HIVEP2 MT-ND4L ADAM9 PFDN5 CLK1 KCNIP1 CX3CR1 OLR1 RPS15A FBXL17 EXOC4 FLI1 NRGN TSPO VAPA ELL2 RPL13 S100Z BICRAL RPS29 RPLP0 ACSL1 CD226 MAT2A STAT3 CST3 HLA-B MT-CO2 DEPTOR HSP90AA1 RPS28 RPL11 SLC11A1 RASGEF1B ATF3 CYFIP1 SULF2 YBX1 MGAT1 ANOS1 MAN2A1 PIP5K1B RNF213 TAB2 ALDH1A2 STK32B NGLY1 MIMS1 ADAMTSL2 S100A9 CYTH1 MYO1E ABHD3 RHOG ITPR1 ASAH1 PTPN1 MED12L CACNA1A UGCG SH3BP5 CLEC2B UBB EVI5 SLC26A3 SMCHD1 CHD1 CTNNB1 PKM PNRC1 AGFG1 ST6GAL1 KCTD12 USP37 ZHX2 P4HA1 RCSD1 OPRM1 HSPA9 ARHGAP15 IVNS1ABP IL6ST PRDM11 BASP1 ADAM28 HK2 CYBA TUBA1B JARID2 NR4A1 RPS14 EPB41L2 MT-ND1 DOCK10 NOL4L UQCRB COPA INPP5D PRKN KLF6 TTC7A INSIG2 LIMK2 RPLP2 FOXP1 DNAJA1 PPP1CB MGMT H3-3A SORL1 FLT1 RPL27 NAMPT CARD11 IFITM2 RPS20 PDE8A CALM1 PFN1 GPI PLEK NPC2 CLIC2 CXCR4 ZNF331 FCGR3A XBP1 PAM KDM6B LPAR1 ATP8B4 FTH1 PLXDC2 BAIAP2L1 RPL7 CTSZ GRID2 RAD51B TM6SF1 SYTL3 BCAS3 YEATS2 CCNL1 SH3RF1 RPLP1 NAV3 CCK AOAH ZC3HAV1 MALT1 MED13L RPS7 TXNRD1 RPS8 EEIG2 ELL RASGEF1C PDK4 TOM1 TCF4 CDK19 ARRDC3 ARMC9 IFNGR1 CSTB NR3C2 S100A11 IGSF21 ST13 HSPA1B LRRC8C SLC2A3 DDX21 ARL8B CACNB4 MAP4K3 RPL23A HOMER1 SLC9A9 PTPN2 SERF2 FCGR1A FNIP2 USPL1 VSIR MT-ND5 HSPA4 RPL6 TPK1 IQGAP2 MT-CYB SLC16A10 TYMP CALR SYT1 UBL5 ERGIC1 HSPA5 MAML3 GPR34 CD4 MDH1 FOSL2 CCND3 SLC2A5 HSP90AB1 PDGFC TBCK TPT1 CEBPB NEDD4L TMEM140 PAPOLG TANC1 SIPA1L1 MAF THRB NBEAL1 HS3ST4 TBC1D5 LAP3 MAPRE2 HIF1A RPL35A MECOM ALPK3 BCO2 SNX3 LONP1 RPS16 PRDM1 C1QC CFL1 PTCHD4 EIF2AK3 MYO10 EML1 MPP1 SRGN RIPK2 KDM4B PLAUR GRAMD4 LDHA RPL41 TMSB4X MIB1 RNF144B HLA-A HPGDS GBE1 CABLES1 ZBTB20 CREM TBC1D1 SNAP25 GLCCI1 MAN1C1 AHSA1 TENT4B OXR1 RPL38 EPB41L3 ARL15 RPL30 IER5 CYBB TMEM156 RPS19 P2RY12 PFKFB4 CLIC1 OTULINL GBP2 BCAS2 CDIN1 IFRD1 MICOS10 CD74 C1QB MT-CO3 C3 UBA1 CSGALNACT1 ENTPD1 RAB20 ATP1B1 SKAP2 RPL14 VSIG4 PPARGC1B UBXN2B ANKRD37 LPAR6 FOXN3 RPS4X MCF2L2 CDKN1A NOP58 WDFY2 RIN2 MT-CO1 INO80D RBPJ PLIN2 LRRC8D NSMAF PCNX2 SH3BGRL3 NUP58 MTCH1 MT-ND4 RPL10 GUK1 OOEP CANX INSIG1 SOD1 GRB2 ETV5 PFKFB3 ACTG1 APBB1IP FCGBP PLSCR1 MCF2L P3H2 PDK1 MCTP1 RPL18 RGS16 HSPA6 DUSP1 RANBP2 VSNL1 CHD2 ZEB2 SLC7A5 GOLGA4 PPARD PSTPIP2 RPS24 RPS5 TYROBP ATP2A2 BNIP3L TENT4A UBC IFITM3 RGS1 GATM SNTG1 CSF2RA LRMDA ENO1 CD81 RPS18 RPSA ZFP36 SEC24A AFG2A SDF2L1 HAMP TBC1D4 HSPH1 MT2A TNFRSF10D RPL23 ITSN1 MORF4L2 FRMD4A HNRNPU TMSB10 MT-ATP6 BCL2A1 RPS9 MBOAT7 B3GNT5 PLCL1 RPL8 ATP6V1C1 ZNF710 KCNK13 SPAG9 SAMD12 BCL6 RPL28 ESYT2 DOCK5 DOCK2 PALD1 DDX24 RPS3 RPL21 MAGT1 FOXK2 RABGAP1L DDIT4 EEF1A1 FAU NFKBID CACYBP FOXP2 APPL2 FYB1 HLA-E REL CBR4 BNIP3 DHFR RPL32 ATP1B3 NFATC1 ARID5B SESTD1 PTMA ZNF846 CACNA1D CD69 CDK6 FXR1 MAML2 GRAMD1B PELI2 RPS6 PDK3 CPED1 UBA52 SLC44A1 ADAP2 PLD1 SYAP1 TRA2B DNAJB6 GNG2 NFIA CNTNAP2 CEP128 LAPTM5 FBXW4 SUCLG2 LINGO1 B2M GALNTL6 SDCBP LDLRAD4 SDC2 TFRC APOO BAG3 APOE PSME4 USP9Y MIF NUDC NR4A2 RPL19 COXFA4 TAF1D RPS11 HSPD1 ARFGAP3 SERPINH1 PHF20 RPS27 DNAJB1 C1QA PAG1 DSCAM GTF2IRD1 PSAP PRNP GABARAPL1 PER1 ST3GAL6 PARD3B ARHGAP20 SRGAP3 ERO1A AIF1 ARHGAP24 RAB8B IL1RAP WWOX RPL35 SAT1 FAM13A SNX29 CAMK1D CLEC7A CHSY1 WIPF1 RPS23 GLUL WSB1 CSF3R RNF150 ZNF90 SLC4A7 FCER1G ITPR2 FAM162A MEF2A RPS27A ZNF609 CHORDC1 NR4A3 CD68 YBX3 ARHGAP25 RPL7A FTL OSBPL1A RPS15 ZMIZ1 WDFY4 SPECC1 JAK2 GAPDH KIF26B IL1B IRAK2 ATXN7L1 TENM4 ARHGAP22 RPL36AL DOCK8 ZFP36L2 RPS25 ADAMTS17 MT-ND3 KLHL6 TPI1 TNFRSF1B FGD3 RASAL2 MSN LPCAT1 ACTB ROBO2 NRIP1 RAPGEF1 APBA1 RACK1 SLC27A6 GNA12 RPL37A RASSF8 GPBP1 ANKRD44 RPL27A LRRK1 FCGR2A DNMT3A RLF ABCC4 LY86 RAB1A KCNQ1 RPS2 UBE2F EIF1 ACYP2 STIP1 IL13RA1 MYO1G HDAC9 CALY HIVEP1 NACA ZNF292 SLC39A11 DOCK4 ATP6V0B RPL34 KHDRBS3 PEAK1 DNAJA4 CMKLR1 SHTN1 FGFR1 MRPS6 MCL1 LIMD1 ATP13A3 GPNMB GLDN GK UTY RPL15 FAM149A SOD2 LPCAT2 NFKB1 HLA-DRA MXD1 HSPE1 RPL37 KBTBD12 APP SPP1 LHFPL2 CHMP1B PGM5 NLGN4Y SOCS6 RAB31 HLA-DPA1 EMB CD83 PLEKHA7 HSPB1 SLC8A1 PDIA6 GADD45B RPL10A ATM FMNL2 MS4A6A SNAPC1 VEGFA TIAM1 RPL13A APOC1 BST2 LRBA RPL3 UBE2D3 C5AR1 A2M USP36 MAP3K5 PRKAG2 PPP3CA ATG4C PLCG2 SPARCL1 CD14

Column: 41467_2024_49790_MOESM15_ESM.xlsx-Supplementary_Figure_4B-Unnamed_21
Genes (15): TYROBP SPP1 FTH1 P2RY12 FLT1 MYO1E CD83 CLEC7A HSPD1 APOE HSP90AA1 HSPH1 CX3CR1 GPNMB B2M

Column: 41467_2024_49790_MOESM15_ESM.xlsx-Supplementary_Figure_6A-Figure_S6A
Genes (463): CACYBP DEDD2 ANKRD37 MFSD1 ZNF516 JMY NSRP1 USP53 DNAJA1 STX4 SAMD8 MAN2A1 CANX GOLIM4 LYST XPR1 AGO2 RECK OGA LAPTM4A SLC2A13 GRID2 SLC30A7 MOB4 MCU H2BC5 FAM107B NFE2L2 PLEKHM2 ATG4B CEP350 ACER3 SEC24D FAM53C SMAP2 SCMH1 SLC19A2 ADCY3 FXR1 NCOA7 MRFAP1 FRMD4B SERPINB9 SLC15A3 SMURF1 NOP58 UBC COL27A1 TRA2B ABHD3 ZC3HAV1 RHBDF2 RLF KLHL5 AMPD2 ATP6V1B2 ABHD18 FGFR1 SUCO VPS13D UBE2D3 EPS8 SH3RF1 PABPC1 MFF GNA15 ILRUN SEC61G CD9 RIPK2 SNX13 TXNDC12 PRKD3 ITPKB INPP5F PRKCH ALAS1 EPB41L3 PEAK1 PHC2 HSPA9 MAP3K5 MAPRE2 SEC24B RBMS1 ANKMY1 IFRD1 UIMC1 ARRB2 LUZP1 LPL PPP2R5C H1-2 CHCHD2 FCGR2A SUSD6 EIF2AK3 INSIG1 CHD9 USP20 CDCP1 ZC3H3 CHSY1 CSPP1 INPP5A CAMKMT PTPN22 PNRC1 PLCG2 QKI MCF2L2 IQSEC2 ZNF800 TEAD1 LIMD1 ALPK3 IFNLR1 POU5F1 PSAP AZIN1 ID2 OLR1 HEATR1 ETV3 DNAJB4 CGAS TLR1 AFF4 ZCCHC2 CBLB FBXW8 FAM177B ZNF638 FBXL14 JUN RASSF3 HCLS1 SETD5 BAG3 MTCH2 GBP2 RHEB SNX8 TRIM22 EXTL2 SMAD3 TECR TRIM13 ATP6V1C1 INPP4A G2E3 MAP4K3 NR4A2 CDC42SE1 SNX3 RHOQ DRAM2 CUTA TAOK3 PDE4DIP HBP1 C9orf72 RAB31 GLUL BMP6 AP3B1 PRDX6 NOL10 STIP1 CYB5R4 RAB21 FCGR1A GLS IRAK2 ACAP2 KLHL25 UBA3 GPR137B CD14 PDE8A PDS5B BMPR1A PELI1 CYRIB H3-3A PHYKPL ATR SETBP1 SRGAP2B DENND1A PGAP1 HRH2 ZMYM2 HIVEP1 TTC7B SLC25A29 TBL1XR1 PPP4R3A SIPA1L1 SERPINH1 UHMK1 HSPB1 AKAP13 HNRNPK MGRN1 CSNK1A1 NDUFAF2 RANBP2 TCF4 HSP90AA1 CTNND1 PPP1CB TMEM131 NFKB1 GPBP1 PCNX2 OTULIN CHORDC1 WTAP HSPH1 TPK1 OTUD1 DLG1 DNAJA4 HSPA8 AAK1 CHCHD7 PSD4 TACC1 CTNNB1 SDC2 PLEK HSPE1 KLHL28 RAB7B POLB SYK GLO1 CPEB3 C6orf89 SIRAL2 RPF1 KLHL6 PTP4A2 KMT2C MALSU1 FADS3 ACTR2 ABI1 NR4A1 ANKZF1 FDFT1 CUX1 APP ATP6V0E1 COX20 PCSK5 MKNK2 CWF19L2 PKDCC ITSN1 STX11 TET2 SOAT1 NR4A3 CLK1 DNAJB1 BASP1 GNA13 ARL8B PSMA1 CCM2 SCARB2 DUSP10 SP100 SPAG9 BMP2K SF1 MKLN1 ALPK1 TOM1 SLBP RREB1 ATL2 AHSA1 IFI16 P4HA2 MT3 HSPA6 UBE2H VRK2 ANKHD1 MGAT4A PFDN1 WAC ABL2 MEF2C RASA2 TTYH3 KIAA0232 KHDRBS1 FAR2 AKR1B1 UBE2F PDE3B GKAP1 BCAS2 PI4K2A KPNA4 TRAF3 ARIH1 RALGAPA1 LRRC8D TENT5A RBKS HOMER1 IMMP1L RNF34 PLEKHB2 PXDC1 PSME4 FAF1 PPARG GLUD1 STRAP RACGAP1 RAB8B HSP90AB1 ZFAND2A RASGRP3 CYSTM1 CSF3R COPA FAM133B ZNF148 SOD2 BIN1 C5orf15 ITPRIPL2 EDEM1 SDK1 SERPINB1 CLIP2 CKS2 SRGAP2 HMOX1 PTGES3 EIF4G2 MIX23 HNRNPU SGK3 H2AC6 FKBP4 HSPD1 HTRA1 MYL6 NELFCD RAB1A IER5 BCL10 PTK2B MAIP1 FAM168B NUDT9 MAN2A2 ADAM17 MRPS6 GNA12 HNRNPA2B1 SFT2D2 CARMIL1 MBNL2 KDM5B ZFAND5 USP36 AKIRIN2 P4HA1 DHX36 TOGARAM1 CLASP2 GLIS3 ELOVL5 SRBD1 ARPC5 CYFIP1 TBC1D30 NOTCH2 PRRC2C SNAP23 GPN1 NDEL1 SH3TC1 BCAR3 GAB2 ATP2C1 PRELID1 HSPA4L HIBCH DNMBP SESN3 DNAJB6 DERL1 CYTIP SNAPC1 NAA50 STRBP KDM6B ATP13A3 CD63 RASGEF1B CUL5 ZNF277 PHACTR4 ATP1B1 TMEM71 KLHL2 HSPA1A RERE TBC1D9B GPAT3 PPIP5K2 CD83 TBC1D2B PPIF NFATC1 ITGA9 B3GNT5 TCP1 SEC24A CLEC2B STX12 RSRP1 ARID5B MAT2A SNX9 SARAF AKT3 ADAM9 PPP2R2D NAV3 KDM2A ARHGAP12 ATP6V0A1 FKBP5 CILK1 RHOH FNBP4 HSPA1B RGS2 RNF122 NRP2 ATXN7 JAK1 SIRPB2 GCA PPP1R3B SORT1 DCAF17 CDC42SE2 HYCC2 APAF1 HSPA4 NUDC

Column: 41467_2024_49790_MOESM15_ESM.xlsx-Supplementary_Figure_6A-Unnamed_1
Genes (418): PGAP1 CD44 CXCL16 SDK1 PRDX4 TPK1 LARP4 AGTPBP1 TMEM131 CD83 GNA15 IRF9 GNS TTYH2 CD99 MBNL2 RGS9 SEC24A MCU QSER1 NRF1 SCYL1 FRMD4B TPM4 CCM2 MAP3K8 UXT BEX1 CYTIP MRPL4 MKLN1 FGF11 CLIP2 DDX50 RASGEF1B SGK3 EPB41L3 ZNRF2 TENT4B SNX9 AGAP3 PPP1R15A RAB31 TRPC4AP HSP90AB1 HSPD1 ZC3H3 TGFBR2 DNAJB6 CDC42SE2 RTL8C NUB1 SLC35E1 VMP1 CSNK1E PXDC1 TMEM65 ABCC1 RB1 CLEC4A RABGEF1 SRGAP2 OTULIN SMAD3 ARRDC2 APMAP PTBP3 GPAT3 PSAP GOLIM4 SREK1 DNMBP NOC3L ABHD3 KMT2C KDM6A KDM2A PLCG2 ERICH1 NAV3 GKAP1 PSME4 COXFA4 SFT2D2 KLHL28 ATF1 KDM6B G2E3 TET2 MAPRE2 HSPE1 FBXW8 SON B3GNT5 ANKRD37 STRBP P4HA1 DEDD2 SPAG9 PPME1 ATP2A2 QKI PI4K2A ATP6V0A1 HNRNPH1 SNAP23 ARID5B GPBP1 ATP13A3 ZMYM2 PNPLA8 GLIS3 PTTG1IP FXR1 LSM14A TEAD1 NFKB1 NUBPL LCP1 ATP6V1C1 HSPA1B SLC5A3 GABARAPL1 GATM MRPS6 CLTC SLBP PDE3B KSR1 TNKS2 CUL1 GLIPR2 INPP5A ARL8B TRIM13 AGO2 FKBP4 AFF4 KDM5B HIBCH RAC1 ATR RNF34 ETS2 AIG1 SDC2 VPS9D1 MFSD1 HSPB1 RAI1 CGAS GLA TRPS1 ARIH1 RHBDF2 TRAPPC10 OGA VAMP7 USP36 IER5 BMPR1A TOP1 NKRF ERCC5 RALGAPA1 KLHL25 SUSD6 MYL6 MLLT6 SLC15A3 NR4A1 ATP6AP2 OTUD5 ARPC5 HMBOX1 RIPK2 UBC BMP2K STX11 PRKCH HELB SERPINH1 MBOAT7 SMURF1 POU5F1 UBE2H DRC2 HBP1 ZNF516 TCP1 DNM2 ABI1 HSPH1 CD9 PLEKHG2 CYTH1 USPL1 DENND1A SETBP1 GTPBP1 PPP2R2D BMP6 SRGAP1 SREBF2 STX4 PNRC1 ATP11A HSP90AA1 HRH2 SNX1 TECR AHSA1 ALPK3 HMOX1 ZCCHC2 MECP2 CDC37 GCDH MT2A PEAK1 ATP5PF TOM1 DYRK1A BRWD1 OGT RASSF3 PTGES3 ZMYND8 PTPN22 P4HA2 SIPA1L1 STK4 TIPARP LSP1 ST13 PPP4R3A KIF16B GYS1 DTNA CTNND1 H2AC6 IFRD1 PKM RHEB C3 KLC2 H2BC5 ARHGAP12 ITSN1 CD14 SIRAL2 PRELID1 UBE2A RUVBL2 FAM107B SETD5 MYO1E MSN TNFRSF10B TENT5A MORC3 TGIF1 PRPF40A ARHGAP35 CXADR CPEB3 USP3 SNAPC1 RACGAP1 DCAF1 COX4I1 USP34 ARRB2 STK38L STIP1 FKBP5 SAMD8 PPTC7 NUDT9 ARID2 ATG5 SLC25A29 GNA13 MPP1 ATP2C1 ASPH PTK2B METRNL FAR2 CCDC25 FDFT1 HSPA8 MRTFA DIDO1 GABPB1 SYK NELFCD SOD2 NFATC1 ATP6V1B2 CTSZ POLB RNF122 DDX3X IL13RA1 SIRPB2 NR4A3 VPS37B NFKB2 MOB4 PTPN1 SPTY2D1 RAB8B PHYKPL GNA12 NDUFAF2 SAT1 DNAJB1 KLHL6 ACTN1 FBXO34 IGF2R MTHFD1L KDM5C OTUD1 ZC3HAV1 TCF4 CBFA2T2 MAN2A2 NOP58 CHSY1 TACC1 ZFAND2A DNAJA4 ATP8B1 SESN3 LMBR1L PPIF AARS1 HSPA1A MCF2L2 FAM199X ZNF800 ELOVL5 KLHDC4 BCAP31 RAB7B SEPTIN6 NAA16 TTYH3 AKAP13 PDE8A MBTD1 SERF2 TTC7B NR4A2 ACER3 SH3RF1 FUS CDK16 NAPA APP ADCY3 MAFB CLIC2 FEM1B ACAP2 NUCB1 CLK1 SARAF VMO1 TAOK3 BRWD3 LPL SAT2 SUSD1 RFX2 SOCS4 SUGT1 AZIN1 PELI1 DOCK8 ITPRIPL2 PTPRM PPIL4 SNX8 COPS2 MAN2A1 TRMT2B TMEM71 ARHGAP6 OLR1 ATP6V0C PRNP PPP2R5C FBXL14 TCEAL9 SCAPER FGFR1 CHD9 NAA50 GRAMD1A ANKMY1 ZFAND5 URI1 TBK1 TOGARAM1 HIVEP2 SNRNP70 CLEC2B CYFIP1 RASSF2 PRKD2 BAG3 CHORDC1 RGS19 CIRBP TBXAS1
